Gene lists read by software from the paper's tables and supplementary files (Rummagene). Names were converted to human gene symbols, whatever the organism studied; row order is not kept.

Genes (44): VOPP1, AMACR, GDF15, CCN1, EGF, RUBCNL, CGA, BGN, CHN2, TNFRSF10B, CA9, GCNT3, BTC, ERBB4, FCGR3A, EPHA2, PTK6, GREM1, ANXA1, GPC3, AREG, EREG, ADAM15, BRAF, DUSP4, ITGB2, CLTC, EMP1, CCNE1, ADAM17, CCNE2, TNFRSF4, DUSP6, CYP2B6, BRCA1, GPX1, FGFR3, CKMT2, EGFR, DUSP1, CENPN, CEACAM6, CDC25B, ATP5F1E
Column: 6606054x1.doc-0-Name
Caption: Click here for additional data file

Genes (49): CHN2, TNFRSF10B, EGFR, ITGB2, PTK6, GDF15, CTNNB1, EPHA2, GPC3, EGF, BRCA1, CLTC, RUBCNL, BAK1, DUSP4, CKMT2, AMACR, CGA, DUSP6, CXCL1, CENPN, BGN, FGFR3, CYP2B6, VOPP1, BRAF, CCNE1, CDC25B, DUSP1, CEACAM6, CCNE2, FCGR3A, ATP5F1E, BCL2L1, AREG, ERBB4, GCNT3, ANXA1, GREM1, CA9, EMP1, MET, GPX1, EREG, BTC, ADAM15, TNFRSF4, CCN1, ADAM17
Column: 6606054x1.doc-0-Official_Symbol
Caption: Click here for additional data file

Genes (48): SERPINB1, PLAUR, HGF, EZR, PHLDA1, VEGFC, ID1, PLTP, SFN, VEGFA, SPON1, TFRC, KLRK1, VIPR1, LAMA3, ITGB3, NR3C2, VAV3, KCNK1, SPHK1, KRT17, PDGFB, INHBA, SORBS1, NT5E, CDKN2A, UBB, NKX2-1, SLC26A3, TGFBR2, ERBB2, TIMP1, PLAC8, PGK1, CCL2, SATB2, PTTG1, TGFA, KRT19, NCAM1, RASSF1, PTP4A3, LAMC2, QPRT, XIAP, PTPN21, POSTN, NEDD8
Column: 6606054x1.doc-0-Name_1
Caption: Click here for additional data file

Genes (53): PHLDA1, PDGFB, SPON1, HBEGF, SFN, TGFA, SATB2, CDKN2A, LAMC2, ID1, INHBA, XIAP, UBB, EZR, PTTG1, POSTN, PGK1, VEGFA, TIMP1, KRT19, KLRK1, PTP4A3, NR3C2, SLC26A3, TFRC, ERBB2, ITGB3, PLAUR, PTPN21, CCL2, NT5E, RASSF1, LAMA3, SERPINB1, VIPR1, QPRT, PLAC8, GUSB, VAV3, NEDD8, KCNK1, SORBS1, HGF, SPHK1, CXCL8, VEGFC, NKX2-1, SERPINB5, PLTP, PLAU, TGFBR2, NCAM1, KRT17
Column: 6606054x1.doc-0-Official_Symbol_1
Caption: Click here for additional data file

Genes (5): QPCT, AGT, GLYAT, GLS, UGT8
Column: 6606054x1.doc-1-Mutant_codon
Caption: Click here for additional data file

Paper: PMC3049558
